Source: Rummagene, which extracts columns of genes from supplementary tables. Genes are given as human symbols even where the study used another organism, and not in the table's order.

Genes (20): CDC25C, BUB1B, RBL1, CDK6, CCNA2, RAD21, CHEK1, BUB1, MCM2, MAD2L1, PLK1, MCM6, MCM5, CDC6, TFDP1, CCNB2, WEE1, CDK1, MCM4, PTTG1
Column: 41598_2019_Article_40495.nxml--Gene; 41598_2019_Article_40495.nxml--ID
Caption: from genes differentially expressed in HEC-1-B after VP treatment were tabulated in Supplementary Table S**4**  Genes altered with an FDR adjusted p-value < 0.05 that belong to KEGG cell cycle pathways in HEC-1-BPTTG1CCNB2BUB1CCNA2CDK1PLK1BUB1BMCM5MCM6WEE1MCM4RAD21RBL1MAD2L1CDC6CHEK1CDC25CMCM2CDK6TFDP1

Paper: PMC6405995
